Source: Rummagene, which extracts columns of genes from supplementary tables. Genes are given as human symbols even where the study used another organism, and not in the table's order.

Genes (40): CCL18, CCL2, CCL20, CCL22, CCL4, CCL5, CCR1, CCR4, CCR7, CD274, CSF2, CSF3, CTLA4, CXCL1, CXCL2, CXCL5, CXCL8, CXCR3, FASLG, FOXP3, GZMA, GZMB, HIF1A, HLA-B, IDO1, IFNG, IL10, IL15, IL1A, IL1B, IL2, IL23A, IL6, MIF, MYC, NFKB1, PDCD1, PTGS2, SPP1, TNF
Column: 41598_2020_Article_65353.nxml--List_of_genes_regulated_3-fold_by_rHE4_treatment_of_PBMC
Caption: the results of the two sets of arrays (Pearson r = 0.8884, p < 0.000**1**)  List of genes regulated by rHE4 at least 3-fold in either directionGene SymbolCSF3IL6CCL20IL1ACXCL1CSF2CCL18CCL4IL1BPTGS2CXCL2IL10CXCL8CXCL5CCR7TNFIDO1CD274CCL22IFNGCCL5IL23AMYCGZMAGZMBHLA-BPDCD1SPP1FOXP3HIF1ACCL2IL15NFKB1CTLA4CCR4CXCR3MIFFASLGIL2CCR1

Genes (89): ACKR3, ACTB, AICDA, B2M, BCL2, BCL2L1, CCL18, CCL2, CCL20, CCL21, CCL22, CCL28, CCL4, CCL5, CCR1, CCR10, CCR2, CCR4, CCR7, CCR9, CD274, CSF1, CSF2, CSF3, CTLA4, CXCL1, CXCL10, CXCL11, CXCL12, CXCL2, CXCL5, CXCL8, CXCL9, CXCR1, CXCR2, CXCR3, CXCR4, CXCR5, EGF, EGFR, FASLG, FOXP3, GAPDH, GBP1, GZMA, GZMB, HIF1A, HLA-A, HLA-B, HLA-C, HPRT1, IDO1, IFNG, IGF1, IL10, IL12A, IL12B, IL13, IL15, IL17A, IL1A, IL1B, IL2, IL23A, IL4, IL6, IRF1, KITLG, MICA, MICB, MIF, MYC, MYD88, NFKB1, NOS2, PDCD1, PTGS2, RPLP0, SPP1, STAT1, STAT3, TGFB1, TLR2, TLR3, TLR4, TNF, TNFSF10, TP53, VEGFA
Column: 41598_2020_65353_MOESM2_ESM.xlsx-Sheet1-Symbol
Caption: Supplemental Dataset

Paper: PMC7244765
